Paper: PMC12801686
Gene lists read by software from the paper's tables and supplementary files (Rummagene). Names were converted to human gene symbols, whatever the organism studied; row order is not kept.

Column: 12909_2025_Article_8411.nxml-Table_1-Participant_ID
Genes (19): FAU, HTR1E, PSMD1, RPS13, RPS15, RPS16, RPS17, RPS18, RPS19, RPS20, RPS21, RPS23, RPS24, RPS25, RPS26, RPS27, RPS28, RPS29, RPS5
